Paper: PMC4849747
Gene lists read by software from the paper's tables and supplementary files (Rummagene). Names were converted to human gene symbols, whatever the organism studied; row order is not kept.

Column: pone.0154191.s001.xls-table5-Table_5_Results_for_D_30_N_40_max_gen_5000
Caption: The comparison results for CLPSO, ECLPSO, DNLPSO, LILPSO1 and LILPSO2.(XLS)  Click here for additional data file
Genes (9): F2, ATP5PF, F11, F9, F12, F10, F7, F5, F8
